Source: Rummagene, which extracts columns of genes from supplementary tables. Genes are given as human symbols even where the study used another organism, and not in the table's order.

Genes (31): AIM2 CASP1 CASP3 CASP4 CASP5 CASP6 CASP8 CASP9 ELANE GPX4 GSDMA GSDMB GSDMC GSDMD IL18 IL1B IL6 NLRC4 NLRP1 NLRP2 NLRP3 NLRP6 NLRP7 NOD1 NOD2 PLCG1 PRKACA PYCARD SCAF11 TIRAP TNF
Column: DataSheet9.xlsx-TCGA_CNV-id
Caption: Click here for additional data file

Genes (30): AIM2 CASP1 CASP3 CASP4 CASP5 CASP6 CASP8 CASP9 ELANE GPX4 GSDMA GSDMB GSDMC GSDMD IL18 IL1B IL6 NLRC4 NLRP1 NLRP2 NLRP3 NLRP6 NOD1 NOD2 PLCG1 PRKACA PYCARD SCAF11 TIRAP TNF
Column: DataSheet8.xlsx-Table_S1-TableS1_The_30_pyroptosis-associated_genes_used_for_classification
Caption: Click here for additional data file

Genes (356): A2M ABCC3 ACTB AEBP1 AGTRAP AIF1 ALOX5 ALOX5AP ANXA1 ANXA2 ANXA5 AP2S1 APOC1 APOC2 ARHGAP4 ARHGDIB ARPC1B ATRNL1 B2M BATF3 BCL2A1 BCL3 BGN BRI3 BST2 BUD31 C1QA C1QB C1QC C1R C1S C1orf162 C1orf54 C2 C3 C4A C4B C5AR1 CALHM6 CAPG CAPS CARD16 CASP1 CASP4 CAVIN1 CCL2 CCL3 CCL5 CCN1 CD14 CD163 CD248 CD37 CD44 CD52 CD53 CD58 CD63 CD68 CD74 CD99 CEBPD CFD CFI CHGA CHGB CHI3L1 CHI3L2 CIMAP1B CIMAP3 CLEC2B CLIC1 COL1A1 COL1A2 COL3A1 COL4A2 COL6A2 COPZ2 CP CPLX2 CPVL CTSC CTSL CXCR4 CYBA DEF6 DHRS3 DNALI1 DUSP23 EFEMP1 EFEMP2 EGR1 EHBP1L1 EMILIN1 EMILIN2 EMP1 EMP3 EVA1B EVA1C FABP5 FAH FAM163B FAM174C FAM181A FAM20A FAM20C FCER1G FCGBP FCGR1A FCGR2A FCGR2B FCGR2C FCGR3A FCGRT FERMT3 FLNA FN1 FPR1 FTH1 FTL FXYD5 G0S2 GADD45A GBP1 GBP2 GDF15 GGT5 GLMP GMFG GNG5 GPNMB GPSM3 GPX1 GSDMD GYPC H2AJ H4C3 HAMP HCLS1 HCST HEXB HLA-A HLA-B HLA-C HLA-DMA HLA-DMB HLA-DPA1 HLA-DPB1 HLA-DQB1 HLA-DRA HLA-DRB1 HLA-F HMOX1 HP HSPA6 HSPB1 HSPB6 HSPG2 ICAM1 IER3 IFI16 IFI30 IFI44 IFITM2 IFITM3 IGFBP2 IGFBP3 IGFBP4 IGFLR1 IL18 IL32 INA INAFM1 IRF7 ISG15 ISG20 ITGB2 ITGB4 JOSD2 JPH3 LAIR1 LAMB2 LAMTOR2 LAPTM5 LGALS1 LGALS3 LGALS9 LILRB4 LOXL1 LPAR6 LST1 LTF LUM LY86 LY96 LYZ MAN1C1 MAOB MAP3K6 MCUB MDK MGP MGST1 MICALL2 MICOS10 MILR1 MMP14 MMP9 MRC2 MS4A4A MS4A6A MSN MSR1 MT1E MT1M MT2A MUC1 MYL12A MYL9 MYT1L NCF1 NCF4 NDUFA3 NECTIN2 NKG7 NNMT NOP10 NPC2 NSG2 NUPR1 OCIAD2 OLFML3 PARVG PCOLCE PDLIM1 PDLIM4 PDPN PGAM2 PI3 PLA2G2A PLAAT4 PLAU PLAUR PLEKHA4 PLP2 PLSCR1 PLXND1 POSTN PPIB PRDX1 PRDX6 PSMB8 PSMB9 PSME2 PTPN6 PYCARD PYGL RAB13 RAB32 RAB34 RARRES2 RBP1 RCN3 RGS1 RGS10 RHOC RNASE2 RNASET2 ROMO1 RPL11 RPL28 RPS19 RPS28 RRAS S100A10 S100A11 S100A13 S100A3 S100A4 S100A6 S100A8 S100A9 SAA1 SAT1 SCIN SCRT1 SEC61G SERPINA1 SERPINA3 SERPINB6 SERPINE1 SERPING1 SERPINH1 SEZ6L SFRP4 SH3BGRL3 SHKBP1 SIPA1 SLC11A1 SLC15A3 SLC16A3 SLN SLPI SNRPD2 SOCS3 SOD2 SOD3 SPI1 SPOCD1 SPP1 SQOR SRGN SRPX2 STAB1 STEAP3 STXBP2 SVOP TAGLN TAGLN2 TCIRG1 TGFB1 TGFBI TIMP1 TMEM176A TMEM176B TMSB10 TMSB4X TMT1B TNC TNFAIP2 TNFRSF12A TNFRSF14 TNFRSF1A TNR TREM1 TREM2 TRIP6 TSPO TUBA1C TUBB6 TXNDC17 TYMP TYROBP UCP2 UNC93B1 UPP1 UQCC5 VAMP5 VAMP8 VASN VIM VMO1 VSIG4 WAS ZFP36 ZYX
Column: DataSheet8.xlsx-Table_S4-Table_S4_The_result_of_differential_expression_analysis_Cluster_2_vs_Cluster_1
Caption: Click here for additional data file

Genes (15): CASP3 CASP4 CASP5 CASP6 CASP8 ELANE GSDMA IL6 NLRP3 NOD1 NOD2 PLCG1 PRKACA PYCARD SCAF11
Column: DataSheet8.xlsx-Table_S7-Table_S7_15_identified_pyroptosis-related_signature_genes_in_prognostic_model; DataSheet8.xlsx-Table_S13-Table_S13_Results_of_drug_sensitivity_based_on_15_pyroptosis-related_prognostic_signature_genes
Caption: Click here for additional data file

Genes (287): ABCC3 ACTG2 ADAM12 ADAMTS14 ADAMTS7 ADAMTSL4 ADGRE2 AGBL2 AMER3 ANGPT2 ANPEP ANXA1 APOL4 AQP5 ARSJ ASPM ATP2B3 ATP8A2 B3GNT7 BATF BCL2A1 BUB1 BUB1B C5AR1 C6orf118 C6orf141 CA3 CA9 CACNA1B CACNG2 CACNG3 CALN1 CASP8 CBLN2 CCDC8 CCKBR CCNB2 CD163 CD248 CD36 CD3D CD3E CD48 CD93 CDC25C CDC6 CDCA8 CDH18 CELSR1 CENPA CENPF CENPK CEP55 CFAP144 CFI CHI3L1 CHRM1 CISH CKAP2L CKMT1A CLCF1 CLEC5A COL13A1 COL14A1 COL1A1 COL3A1 COL4A1 COL5A1 COL5A2 COL6A3 COL8A1 CP CPNE9 CSMD3 CST7 CSTA CTHRC1 CUX2 CXCL10 CXCL8 CYP27B1 CYTIP DACH2 DDIT4L DENND2D DEPDC1B DES DKK1 DLGAP5 DMRTA2 DPEP1 DRAXIN DYNLT5 ELF4 EMILIN2 EMX1 EN1 ENPEP EPHA10 ESM1 EXO1 F13A1 FAM111B FAM20A FBLIM1 FCGBP FCGR2B FCGR2C FMOD FOSL1 FPR3 FSTL5 G0S2 GABRA1 GABRA5 GABRB2 GABRG1 GABRG2 GAPT GAS2L3 GDF15 GJB2 GJB6 GPR65 GPX8 GRIN1 GTSE1 GZMA GZMH HAS2 HBQ1 HGF HJURP HK3 HMMR HOXA10 HOXA7 HOXB2 HOXB3 HOXB7 HOXD4 HOXD9 HRH3 HSPA6 HTRA3 IBSP IGF2BP2 IGF2BP3 IL13RA2 IL1R1 IL4I1 IQGAP2 IQGAP3 ITGA4 KCNC2 KCNE4 KCNJ3 KCNK4 KDELR3 KIAA0040 KIF20A KIF23 KIF2C KIF4A KRT7 KYNU LEFTY2 LIF LILRB3 LOX LOXL1 LOXL2 LRRN4CL LRTM2 LTF LUM LYZ MAL2 MAP3K7CL MBOAT1 MCUB MELK MFAP2 MMP11 MMP19 MMP9 MOXD1 MSMP MSR1 MYO1G MYO5B MYT1L NCAPG NCOR2 NDC80 NEK2 NEXN NGB NIBAN1 NNMT NUAK2 OASL OSM OSMR PDGFD PDPN PHLDA2 PI3 PLA2G2A PLAU PLBD1 PODNL1 POSTN PRF1 PRICKLE3 PRKCG PTPN7 PTPRT PTX3 RAB42 RARRES1 RGS16 RIMS1 RIPOR3 RNASE2 RRM2 RUNX1 RUNX3 S100A3 SAA1 SACK1D SCRT1 SDC1 SERPINA5 SERPINE1 SFRP4 SGO1 SHISAL1 SIGLEC7 SLAMF8 SLC1A6 SLC47A2 SLC6A7 SLN SMIM43 SNAI2 SNX20 SOCS1 SOCS3 SOHLH1 SP140L SPHKAP SPINK8 SPOCD1 SRPX2 SRRM4 SSTR1 ST14 STEAP1 STEAP3 SV2B SVOP SYCE1 SYNPR TAFA1 TBR1 TEAD3 TEAD4 TENT5A TES TESPA1 TGFB2 THBD THBS1 TIFA TMEM71 TMT1B TNFAIP6 TNFAIP8 TNFRSF12A TNNT2 TREM1 TRIM67 TTK UBD VAV3 WSCD2
Column: DataSheet8.xlsx-Table_S8-Table_S8_Differentially_expressed_genes_from_CGGA_based_on_risk_score
Caption: Click here for additional data file

Genes (2053): ABCC3 ABCC8 ABI3 ABLIM1 ABLIM3 ABRACL ACAA2 ACBD7 ACCS ACE ACP5 ACSL6 ACSS3 ACTA2 ACTG2 ACTL6B ACTN1 ACVR2B ADA2 ADAM11 ADAM12 ADAM19 ADAM22 ADAM33 ADAM8 ADAMTS1 ADAMTS14 ADARB2 ADCY2 ADCY5 ADCYAP1R1 ADGRA1 ADGRB3 ADGRE5 ADGRL2 ADGRL4 ADGRV1 ADHFE1 ADM ADPRH ADSS1 AEBP1 AFAP1L1 AFF3 AGMO AGTRAP AHR AJAP1 AJUBA AK2 AK4 AK5 AKAP5 AKAP6 AKR1C3 ALDH1L2 ALDH2 ALDH5A1 ALDOC ALG6 ALOX5 ALOX5AP ALPK3 AMER2 AMER3 AMIGO2 AMZ1 ANG ANGPT1 ANGPT2 ANGPTL2 ANGPTL4 ANK1 ANK3 ANKRD33B ANKRD45 ANPEP ANTXR2 ANXA1 ANXA2 ANXA2R ANXA5 APLN APOBEC3C APOBEC3G APOC2 APOL1 APOL4 AQP1 AQP5 ARAP3 ARC ARFGEF3 ARHGAP11A ARHGAP18 ARHGAP29 ARHGAP44 ARHGDIB ARHGDIG ARID5A ARK2C ARL4C ARPC1B ARPP21 ARRB1 ARSD ARSF ARSI ARSJ ARSL ASF1B ASIC1 ASIC4 ASS1 ATCAY ATF3 ATF5 ATOH8 ATP1A3 ATP23 ATP2B2 ATP2B3 ATP6V1G2 ATP8A1 ATP8A2 ATP9A ATRAID ATRNL1 AURKA AURKB AVIL B2M B3GNT5 B3GNT7 BACE2 BASP1 BATF2 BATF3 BCAT1 BCL2A1 BCL2L12 BCL3 BCL7A BCR BEST3 BGN BICDL1 BIRC5 BMAL2 BMP2 BRCA1 BRINP1 BRSK2 BSN BST1 BST2 BTBD17 BTBD19 BTG3 BTN2A2 BUB1 BUB1B C14orf132 C1QA C1QB C1QC C1QL3 C1QTNF1 C1QTNF6 C1R C1RL C1S C1orf115 C1orf162 C1orf53 C1orf54 C2 C3 C5AR1 C6orf15 C7 C7orf57 C8orf88 CA10 CA12 CA2 CA3 CA9 CABLES1 CABP1 CACNA1A CACNA1B CACNA1E CACNA2D2 CACNA2D3 CACNG2 CACNG3 CACNG8 CADM2 CALB1 CALCRL CALD1 CALHM6 CALN1 CALU CALY CAMK1D CAMK1G CAMK2A CAMK4 CAMKV CAMSAP3 CAPG CAPN5 CAPS CAPZA1 CARD16 CARD19 CARMIL3 CASKIN1 CASP1 CASP3 CASP4 CASP6 CASP7 CASP8 CAV1 CAV2 CAVIN1 CAVIN2 CAVIN3 CBLN1 CBLN2 CBR1 CBX7 CCDC125 CCDC152 CCDC8 CCDC85A CCDC89 CCDC92B CCER2 CCK CCKBR CCL18 CCL2 CCL3L1 CCL4L2 CCL5 CCN1 CCN4 CCNA2 CCNB1 CCNB2 CCNE1 CCR1 CCR5 CCSER2 CCT6A CCZ1 CD109 CD14 CD151 CD163 CD248 CD274 CD276 CD300A CD300C CD300LF CD302 CD33 CD38 CD40 CD44 CD48 CD52 CD53 CD58 CD63 CD74 CD93 CDC20 CDC25A CDC42EP5 CDC45 CDC6 CDCA3 CDCA4 CDCA5 CDCA7 CDCA7L CDCA8 CDH18 CDH20 CDH22 CDH6 CDHR1 CDK1 CDK2 CDK4 CDK5R1 CDK5R2 CDK6 CDKL5 CDKN2C CDKN3 CDT1 CEBPB CEBPD CELF3 CELF4 CELF5 CELSR3 CENPA CENPF CENPH CENPK CENPL CENPM CENPN CENPS CENPU CENPV CENPW CEP135 CEP55 CERKL CFAP144 CFAP300 CFAP77 CFAP90 CFAP96 CFD CFH CFI CHAF1B CHCHD2 CHD5 CHEK1 CHEK2 CHGA CHGB CHI3L1 CHI3L2 CHIC2 CHODL CHPF2 CHRM1 CHRM4 CHRNA1 CHRNA4 CHRNA9 CHRNB2 CHST1 CHST2 CHST6 CHST8 CIITA CIMAP3 CIP2A CITED1 CKAP2L CKLF CKMT1B CKS1B CKS2 CLCF1 CLEC11A CLEC18B CLEC2B CLEC2L CLEC5A CLEC7A CLIC1 CLIC4 CLSTN2 CLVS2 CMPK2 CMTM5 CMTM7 CNGA3 CNIH3 CNN1 CNN3 CNNM1 CNNM2 CNPY4 CNR1 CNTN1 CNTN3 CNTNAP2 CNTNAP4 COL12A1 COL14A1 COL18A1 COL1A1 COL1A2 COL22A1 COL26A1 COL3A1 COL4A1 COL4A2 COL5A1 COL5A2 COL6A1 COL6A2 COL6A3 COL8A1 COL8A2 COL9A3 COLEC12 COLGALT1 COPZ2 CORO6 COXFA4L2 CP CPEB3 CPLX1 CPLX2 CPM CPNE6 CPNE8 CPQ CPVL CRABP1 CRABP2 CRB2 CREG2 CRHR1 CRISPLD1 CRLF1 CROT CRTAC1 CRY2 CRYGS CRYM CRYZ CSDC2 CSMD1 CSMD3 CSRNP3 CSTA CTBS CTF1 CTHRC1 CTIF CTNNA3 CTSB CTSC CTSK CTSL CTSS CTSZ CTTNBP2 CUL7 CUX2 CXCL1 CXCL10 CXCL11 CXCL13 CXCL14 CXCL3 CXCL8 CXCL9 CXCR4 CXXC4 CYBA CYFIP2 CYP1B1 CYP27B1 CYP4X1 CYS1 CYTH4 CYTIP CYTL1 DAAM2 DACH2 DBF4 DCBLD2 DCN DCTD DDIT3 DDIT4L DDN DDOST DDX25 DDX60L DEDD2 DENND2A DEPDC1B DEPP1 DES DGCR6 DGKB DGKI DIRAS2 DIRAS3 DISP3 DKK1 DLG2 DLGAP1 DLGAP3 DLGAP5 DLL3 DLL4 DLX1 DLX5 DMRTA2 DNAI4 DNAJC12 DNAJC6 DNALI1 DNM3 DOC2A DOC2B DOCK3 DOK3 DOK6 DPEP1 DPP10 DPY19L1 DPYD DRAXIN DRC9 DRP2 DSCAM DSCAML1 DSN1 DTL DTX3L DTYMK DUSP10 DUSP23 DUSP26 DUSP4 DUSP5 DUSP6 DUSP9 DYNC1I1 DYNC2I2 DYNLT3 DYNLT5 DYRK3 E2F1 E2F2 ECE1 ECHDC2 ECM1 ECM2 ECRG4 ECSCR ECT2 EDEM2 EEF1AKMT3 EFEMP1 EFEMP2 EFHC2 EFNA4 EFNB1 EFNB2 EGFR EHD2 EHD3 EHD4 ELAVL2 ELF4 ELFN2 ELK3 ELN ELOVL2 EMB EME1 EMILIN1 EMILIN2 EMILIN3 EMP1 EMP3 EN1 EN2 ENG ENHO ENPEP ENTPD2 EOLA1 EPCIP EPHA2 EPHA3 EPHB1 EPHB4 EPHB6 EPSTI1 ERBB2 ERBB4 ERC2 ERI1 ERRFI1 ESM1 ETNK2 ETNPPL EVA1B EVA1C EVC EXO1 EYA1 EYA2 EZH2 F11R F13A1 F2RL1 F3 F5 FA2H FAAP24 FABP5 FABP7 FAIM2 FAM110B FAM110C FAM111A FAM111B FAM114A1 FAM131C FAM133A FAM13C FAM163B FAM171A1 FAM181A FAM20A FAM20C FAM221A FAM222A FAM81A FANCD2 FANCI FAS FAXC FBLIM1 FBLL1 FBLN1 FBLN5 FBLN7 FBP1 FBXL16 FBXO17 FBXO41 FCER1G FCGBP FCGR1A FCGR2A FCGR3A FCHSD1 FCHSD2 FERMT1 FERMT3 FES FEZF2 FGF12 FGF13 FGF17 FGFBP2 FGFBP3 FGFRL1 FGL2 FHDC1 FHL3 FHOD1 FILIP1L FKBP10 FKBP5 FKBP9 FLNA FLNC FLRT1 FMOD FN1 FNDC3B FOLR1 FOSL1 FOSL2 FOXJ1 FOXM1 FOXS1 FPGT FPR1 FPR3 FRA10AC1 FREM2 FREM3 FRRS1L FRY FRZB FST FSTL1 FSTL5 FTL FUCA1 FUCA2 FUT9 FXYD5 FXYD6 FXYD7 FZD1 FZD2 FZD5 FZD6 FZD7 G0S2 GABBR1 GABBR2 GABRA1 GABRA3 GABRA5 GABRB1 GABRB2 GABRB3 GABRD GABRG1 GABRG2 GAD1 GAD2 GADD45A GAL3ST4 GALM GALNT13 GALNT14 GALNT17 GALNT9 GAP43 GAREM2 GAS1 GAS2L3 GBP1 GBP2 GBP3 GBP4 GCH1 GDA GDAP1L1 GDF10 GDF15 GDPD2 GFOD1 GFRA1 GGH GGTA1 GIMAP2 GINS1 GINS2 GJA4 GJB2 GJC1 GLA GLI3 GLIPR1 GLMP GLRA3 GLRX GLT1D1 GLUD1 GMFG GMPR GNAI1 GNAL GNAO1 GNG11 GNG12 GNG3 GNG5 GNGT2 GOLT1A GPC1 GPC3 GPIHBP1 GPNMB GPR158 GPR17 GPR183 GPR27 GPR3 GPR65 GPX7 GPX8 GRAMD1B GRIA1 GRIA2 GRIA4 GRID1 GRID2 GRIK1 GRIK2 GRIN1 GRIN2A GRIN2C GRIN3A GRK3 GRM3 GRP GSAP GSC GSDMD GSX2 GTSE1 GUSB GZMA H1-2 H2AC20 H2AC8 H2AJ H2BC12 H3-3A H3C6 H4C5 H4C8 H4C9 HAMP HAPLN1 HAPLN3 HAS2 HAUS1 HAVCR2 HBA1 HCN1 HCST HDAC4 HDHD3 HEBP2 HECW1 HELZ2 HERC5 HES6 HEXB HFE HILPDA HIP1R HIPK2 HJURP HK2 HK3 HLA-A HLA-B HLA-C HLA-DMA HLA-DMB HLA-DOA HLA-DPA1 HLA-DPB1 HLA-DQA1 HLA-DQA2 HLA-DQB1 HLA-DQB2 HLA-DRA HLA-DRB1 HLA-DRB5 HLA-F HLF HLX HMGB2 HMGCLL1 HMGN2 HMGN5 HMMR HMOX1 HMX1 HOPX HOXA10 HOXA5 HOXB2 HOXB7 HOXC10 HOXC4 HOXD10 HOXD13 HOXD8 HOXD9 HP HPCA HPCAL4 HPSE2 HRH1 HRH3 HROB HS3ST3B1 HS3ST4 HS6ST3 HSD3B7 HSF2BP HSPA12A HSPB1 HSPB6 HSPG2 HTATIP2 HTR2A HTRA3 HYCC1 IBSP ICAM1 ICAM5 IER5L IFI27 IFI35 IFI44 IFI6 IFIH1 IFITM10 IFITM2 IFITM3 IFNGR2 IFT22 IFT56 IGF2 IGF2BP2 IGFBP2 IGFBP3 IGFBP4 IGFBP5 IGFBP6 IGFBP7 IGFLR1 IGFN1 IKBIP IL13RA2 IL18 IL1R1 IL1RAP IL2RG IL32 IL4I1 IL6 IMPA2 INA INAFM1 INSYN2B IPCEF1 IQGAP1 IQGAP2 IQGAP3 IQSEC3 IRAG1 IRAK2 IRF1 IRF7 IRX2 ISG15 ISLR ISLR2 ISYNA1 ITGA1 ITGA2 ITGA3 ITGA5 ITGA7 ITGAL ITGB1 ITGB2 ITGB3BP ITPKC ITPRIPL1 JAG1 JAK3 JAKMIP3 JCHAIN JPH3 JPH4 KAT6B KATNAL2 KCNAB1 KCNAB2 KCNB1 KCNC1 KCNC2 KCNE3 KCNE4 KCNE5 KCNH8 KCNIP2 KCNIP3 KCNJ11 KCNJ3 KCNJ4 KCNJ9 KCNK3 KCNMB1 KCNN1 KCNN3 KCNQ5 KCTD4 KDELR1 KDELR2 KDELR3 KHDRBS2 KHNYN KIAA0040 KIAA0513 KIAA1549L KIAA1755 KIF13A KIF15 KIF18B KIF1A KIF20A KIF21B KIF23 KIF26A KIF2C KIF3A KIF3C KIF4A KIF5C KIF9 KIFC1 KIRREL1 KLHDC8A KLHL32 KLHL4 KLRC2 KLRC3 KLRC4 KNTC1 KPNA2 L1CAM LAIR1 LAMA2 LAMA4 LAMB1 LAMC1 LAMC3 LAP3 LAPTM5 LASP1NB LATS2 LCNL1 LCP2 LDAF1 LDHA LEFTY2 LGALS1 LGALS3 LGALS3BP LGR5 LGR6 LHFPL4 LHX5 LIF LILRA2 LILRB1 LINGO1 LMNA LMNB1 LMO1 LMO2 LOX LOXL1 LOXL2 LOXL3 LPAR6 LRATD2 LRFN2 LRFN5 LRIG1 LRP1B LRP4 LRR1 LRRC17 LRRC2 LRRC25 LRRC32 LRRC4 LRRC61 LRRC8A LRRN4CL LRRTM2 LRRTM3 LRRTM4 LRTM2 LSP1 LTBP1 LTBP2 LTBR LTF LUM LUZP2 LXN LY96 LYN LYPD6 LYPLA1 LYZ LZTS1 MACROH2A2 MAD2L1 MAGEE1 MAL2 MAN1C1 MAOB MAP1A MAP1LC3C MAP2 MAP2K3 MAP3K20 MAP3K6 MAP3K7CL MAP3K8 MAP7D2 MAPK8IP2 MAPT MARCO MARVELD1 MARVELD3 MAST1 MATK MCAM MCF2 MCM2 MCM8 MCUB MDFIC MDGA2 MDK MDM2 MDM4 MEGF11 MEIS1 MELK MEOX2 MEST MET METTL1 MFAP2 MFAP4 MGARP MGP MGST2 MICA MICALL2 MICB MILR1 MKI67 MKX MMD2 MMP14 MMP19 MMP2 MMP25 MMP7 MMP9 MN1 MND1 MORN3 MORN5 MOXD1 MPPED1 MPZ MR1 MRC2 MREG MRGPRF MRO MRPS12 MRPS15 MRPS17 MS4A4A MS4A6A MSC MSN MSR1 MT1A MT1E MT1H MT1M MTMR11 MTMR7 MTTP MTURN MUC1 MX1 MXD3 MXRA5 MXRA7 MXRA8 MYBL2 MYBPH MYCBP MYCBP2 MYD88 MYH7 MYL12A MYL9 MYO16 MYO1B MYO5A MYO5C MYOF MYORG MYT1 MYT1L NALCN NALF1 NAMPT NAP1L2 NAP1L3 NAPB NCAM2 NCAPG NCAPH NCF2 NCF4 NCOR2 NDC80 NDRG2 NECAB2 NECTIN1 NECTIN2 NEFH NEFL NEFM NEGR1 NEK2 NEK6 NELL1 NET1 NEU4 NEURL1 NEUROD2 NEUROD6 NFAM1 NFE2L3 NFKBIZ NGB NGEF NGFR NIBAN1 NID1 NID2 NIPSNAP2 NIPSNAP3A NKAIN3 NKD1 NKG7 NKX2-5 NLRC5 NMI NMNAT2 NMNAT3 NNAT NNMT NOG NOS2 NPC2 NPM2 NPNT NPTX1 NPTX2 NR2E1 NR2F2 NRG3 NRGN NRM NRP1 NRSN1 NRXN1 NRXN3 NSG2 NTAN1 NTM NTN4 NTNG2 NTRK2 NTSR2 NUAK2 NUF2 NUP107 NUSAP1 NXPH1 NXPH4 NXT1 OAS1 OAS2 OAS3 OASL OCIAD2 OIP5 OLFM3 OLFML2A OLFML2B OLFML3 OLIG1 OLIG2 OMG OPCML OPHN1 OPLAH ORC1 ORC6 OS9 OSCAR OSM OSMR OSTC OTOS OTUD7A OTX1 OXTR P2RX6 P2RY1 P3H1 P3H2 P4HA2 PABPC1L PABPC5 PACSIN1 PAK3 PAK5 PAMR1 PARP12 PARP9 PARVG PBK PCBP3 PCDH15 PCDH7 PCDHB7 PCDHGA10 PCDHGA11 PCDHGA3 PCDHGA5 PCDHGB5 PCED1B PCLAF PCNA PCOLCE PCOLCE2 PCSK2 PCSK6 PDCD1LG2 PDE1A PDE2A PDE8B PDGFA PDGFD PDGFRL PDIA4 PDIA5 PDK3 PDLIM1 PDLIM3 PDLIM4 PDLIM7 PDPN PDZD4 PDZD8 PEX5L PGAP4 PGK1 PHACTR1 PHACTR3 PHETA2 PHF11 PHF24 PHLDA2 PHTF1 PHYHIP PHYHIPL PI3 PID1 PIH1D2 PIM1 PIMREG PINLYP PIPOX PIRT PITPNM3 PKIB PKMYT1 PLA2G2A PLA2G2C PLA2G4A PLA2G5 PLAAT4 PLAAT5 PLAT PLAU PLAUR PLBD1 PLCB1 PLCH2 PLCL1 PLCXD3 PLEK PLEKHA4 PLEKHM3 PLIN1 PLIN2 PLK1 PLK3 PLK4 PLN PLOD1 PLOD2 PLOD3 PLP2 PLPPR1 PLPPR3 PLS3 PLSCR1 PLVAP PLXDC1 PNCK PNMA3 PNMA8B PNPLA4 POC1A POGLUT3 POLR2F POLR2L POSTN PPCS PPFIA2 PPIA PPIC PPM1L PPM1M PPP1R16B PPP1R1A PPP1R3B PPP2R2C PPP4R4 PRC1 PRDX4 PRF1 PRKCB PRKCE PRKCG PRKCZ PRLHR PROCR PROM1 PROS1 PRPS2 PRR11 PRR36 PRRT1 PRSS23 PRSS35 PSD PSMB8 PSMB9 PSPH PSRC1 PSTPIP1 PTER PTGES PTGFRN PTGS1 PTGS2 PTHLH PTN PTPN5 PTPRC PTPRN PTPRT PTTG1 PTX3 PVALB PYCARD PYGL QNG1 QPCT RAB11FIP4 RAB27A RAB27B RAB32 RAB34 RAB36 RAB3A RAB3C RAB42 RAB6B RAB7B RAC2 RAD51 RAD51AP1 RAD54L RALYL RAMP3 RAP1B RAP2A RAPGEF4 RARRES1 RARRES2 RASAL1 RASGEF1C RASGRF1 RASGRF2 RASL10A RBFOX1 RBFOX3 RBM47 RBMS1 RBP1 RBPMS RCAN1 RCN3 RCOR2 RDH10 REEP4 RELB RELN REM1 REPS2 RET REXO2 RFC2 RGMB RGN RGR RGS1 RGS16 RGS3 RGS4 RGS7 RGS7BP RGS9 RHBDL3 RHOC RHOD RHOJ RIBC1 RICTOR RIMBP2 RIMS1 RIMS2 RIMS3 RIN1 RINL RIPPLY2 RMI2 RNASE2 RNASE3 RNASE6 RNASEH2A RND3 RNF122 RNF135 RNF150 ROMO1 RPA3 RPL39L RPRM RRAS RRM2 RSAD2 RSPH1 RSPH4A RTN1 RTN4R RTN4RL1 RTP4 RTP5 RUBCNL RUNDC3A RUNX1 RYR1 RYR3 S100A10 S100A11 S100A13 S100A16 S100A2 S100A3 S100A4 S100A6 S100A8 S100A9 S1PR3 SAA1 SAA2 SACK1D SAMD11 SAMD9 SAMD9L SAPCD2 SASH3 SAT1 SATB1 SBNO2 SBSPON SCAMP5 SCD SCG3 SCGB1D2 SCIMP SCIN SCN2A SCN2B SCN3A SCN3B SCN8A SCRT1 SCX SDC1 SDC4 SDHAF3 SEC14L5 SEC24D SEC61G SECTM1 SEL1L3 SELENOF SELL SEMA3A SEMA3D SEMA3E SEMA3F SEMA4A SEMA6B SERINC2 SERPINA1 SERPINA3 SERPINA5 SERPINB1 SERPINB8 SERPINE1 SERPING1 SERPINH1 SERPINI1 SERTAD1 SERTAD3 SETD9 SEZ6L SFRP2 SFRP4 SGCD SGO2 SGSM1 SH2D5 SH3BGR SH3GL2 SH3GL3 SHANK1 SHANK2 SHC1 SHC3 SHCBP1 SHD SHISA7 SHISA9 SHISAL1 SHOX2 SIGLEC1 SIGLEC14 SIGLEC7 SIGLEC9 SIRPB2 SIX5 SKA1 SKA3 SKAP2 SLA SLAMF8 SLC10A4 SLC11A1 SLC12A5 SLC12A7 SLC15A2 SLC15A3 SLC16A3 SLC16A4 SLC17A7 SLC17A8 SLC1A1 SLC1A2 SLC1A4 SLC1A5 SLC22A6 SLC24A2 SLC24A4 SLC25A24 SLC25A27 SLC25A43 SLC25A48 SLC26A2 SLC27A3 SLC29A1 SLC2A10 SLC2A13 SLC2A3 SLC2A4RG SLC30A3 SLC30A7 SLC32A1 SLC35G2 SLC38A1 SLC38A6 SLC39A8 SLC43A3 SLC47A1 SLC47A2 SLC49A3 SLC4A10 SLC60A1 SLC66A3 SLC67A1 SLC6A1 SLC6A17 SLC6A7 SLC7A14 SLC7A3 SLC7A7 SLC8A2 SLC8A3 SLCO1A2 SLIT1 SLITRK1 SLITRK5 SLN SLPI SMAD9 SMC4 SMIM10 SMIM10L2B SMIM18 SMIM3 SMIM43 SMIM45 SMO SMOC1 SMPD3 SMS SMYD2 SNAI1 SNAI2 SNAP25 SNAP91 SNCA SNCB SNCG SNORC SNRPD2 SNRPE SNRPG SNX10 SNX22 SOCS1 SOCS2 SOCS3 SOD2 SOD3 SORCS3 SOWAHA SOX6 SOX8 SP100 SP140L SPA17 SPAG1 SPAG4 SPAG5 SPATA6 SPATS2L SPC24 SPEF1 SPHK1 SPHKAP SPI1 SPINK8 SPMIP4 SPMIP6 SPOCD1 SPOCK1 SPON2 SPP1 SPRED3 SPRN SPRY1 SPRY2 SPRY4 SPTBN2 SQOR SRGN SRPX2 SRRM3 SRRM4 SSH3 SST SSTR1 SSTR2 ST14 ST6GAL2 ST8SIA3 ST8SIA4 STAB1 STAC STAT1 STC1 STEAP1 STEAP3 STK17A STK32B STK40 STMN2 STOX1 STUM STX1A STX1B STXBP1 STXBP5 STXBP5L STXBP6 SULF2 SULT4A1 SUMF2 SUSD2 SUSD5 SV2B SVOP SWAP70 SYDE1 SYN1 SYN2 SYN3 SYNC SYNGR1 SYNGR3 SYNPR SYP SYT1 SYT13 SYT16 SYT4 SYT5 SYT7 SYTL3 TACC3 TAFA1 TAFA2 TAGLN TAGLN2 TAP1 TBX15 TCEA3 TCEAL2 TCF19 TCIM TCIRG1 TEAD2 TEAD3 TEAD4 TEF TEKT1 TENT5A TENT5B TES TEX26 TFCP2L1 TFPI TFRC TGFB1I1 TGFB2 TGFBI TGIF1 THBD THBS1 THBS4 THNSL2 THSD4 TIFA TIMELESS TIMP1 TJP2 TK1 TLCD3B TLR1 TLR2 TLX1 TM4SF1 TMBIM1 TMCC2 TMCO4 TMEFF2 TMEM100 TMEM106C TMEM121B TMEM130 TMEM151B TMEM158 TMEM165 TMEM176A TMEM176B TMEM179 TMEM185B TMEM196 TMEM220 TMEM221 TMEM255A TMEM271 TMEM35B TMEM37 TMEM45A TMEM51 TMEM63C TMEM67 TMOD2 TMSB10 TMSB15A TMSB4X TMT1B TNC TNFAIP2 TNFAIP3 TNFAIP6 TNFRSF10D TNFRSF11B TNFRSF12A TNFRSF14 TNFRSF19 TNFRSF1A TNFSF10 TNK2 TNNT1 TNR TOP2A TOX TP53I13 TPM4 TPPP TPPP3 TPST1 TPX2 TRAF5 TRAIP TRAM1 TREM1 TREM2 TRH TRIB3 TRIM21 TRIM22 TRIM38 TRIM5 TRIM67 TRIP10 TRIP13 TRIP6 TROAP TRPV2 TSFM TSHR TSPAN31 TSPO TSPOAP1 TSPYL2 TSTD1 TTC38 TTK TTPA TTYH3 TUB TUBA1A TUBA1C TUBB6 TUNAR TWIST1 TWSG1 TXLNB TYMP TYMS TYROBP UBE2C UBE2QL1 UBE2S UBE2T UCP2 UGCG UGT8 UNC13A UNC5A UNC79 UNC80 UNC93B1 UPK2 UPP1 UQCRHL USH1C USP43 USP54 VAMP5 VAMP8 VASN VASP VAV3 VEGFA VEPH1 VIM VIP VIPR2 VKORC1 VMP1 VOPP1 VPS13D VRK2 VSIG4 VSNL1 VSTM2L VWA1 VWA5B2 WARS1 WASF3 WDHD1 WDR38 WDR76 WEE1 WFDC2 WIPF3 WIPI1 WNK2 WNT10B WNT7B WSCD2 WWTR1 XAF1 XKR7 XKR8 YBX3 YIPF1 YPEL4 ZBTB16 ZBTB42 ZC3H12A ZC3H12B ZCCHC24 ZDHHC1 ZDHHC11B ZDHHC12 ZDHHC22 ZDHHC23 ZFP36 ZFR2 ZIC1 ZMYND10 ZMYND11 ZMYND12 ZNF217 ZNF25 ZNF365 ZNF367 ZNF488 ZNF804A ZNF816 ZP3 ZWILCH ZWINT ZYX
Column: DataSheet8.xlsx-Table_S9-Table_S9_Differentially_expressed_genes_from_TCGA_based_on_risk_score
Caption: Click here for additional data file

Genes (40): BCL7A CADM2 CALD1 CAMKK1 CAPN5 CPEB3 CYP1B1 DPY19L1 EGFR ELAVL2 EPHA2 EZH2 IKBIP JAG1 KIF13A KPNA2 LAMC1 LATS2 LTF LYPLA1 LZTS1 MAP2K3 MEIS1 NAMPT PRKCE PTPRD RHOC SATB1 SHCBP1 SOD2 SPI1 SPRY2 STK40 TENT5A TGFBI TMEM100 TRIP13 TUB WASF3 WEE1
Column: DataSheet8.xlsx-Table_S12-Table_S12_Prognosis-related_mRNAs_in_the_ceRNA_network
Caption: Click here for additional data file

Paper: PMC8777075
